Gene lists read by software from the paper's tables and supplementary files (Rummagene). Names were converted to human gene symbols, whatever the organism studied; row order is not kept.

Genes (13): CCND1, CDH2, CDK6, CDKN1A, CDKN1B, COPB2, DDIT3, F2RL1, FN1, GAPDH, MMP9, SNAI2, SQSTM1
Column: KCAM_20_2620945.nxml-Table_2-Gene

Genes (42): ANXA1, CAV1, CCND1, CDH1, CDH5, CDK6, COPB1, COPB2, DDIT3, EDN1, EGR1, EIF2AK3, F2R, F2RL1, FGFR3, FOXO3, FTH1, GADD45A, ID1, ID2, ID3, IGFBP1, IL1R1, IL24, ITPR1, JUN, MCAM, MKI67, MMP9, MYO6, NOTCH3, RB1CC1, RND3, RNF2, SCYL1, SOX4, SP1, SPRY2, SQSTM1, SRSF3, TIMP3, WBP2
Column: KCAM_20_2620945.nxml-Table_3-Diseases_or_Functions_Annotation

Paper: PMC12867441
